Paper: PMC7726486
Gene lists read by software from the paper's tables and supplementary files (Rummagene). Names were converted to human gene symbols, whatever the organism studied; row order is not kept.

Column: mmc2.xlsx-Sheet1-Table_S1_Differentially_expressed_genes_in_dCas9-VPR_sgF2-362_samples
Caption: (Figures S5B and S5C). There were 191 differentially expressed genes observed in the dCas9-VPR-sgF2-362 (**Table S1**)  Table S1. Differentially expressed genes in dCas9-VPR+sgF2-362 samples
Genes (153): ABCG5, ABI3, ADAMTS4, ADGRG6, AK1, ALOX15, APOH, ASL, ATP1A2, ATP2B2, AURKC, BCAN, BOLA2B, C1QTNF4, C20orf141, C3, CA12, CABP7, CACNB3, CAMK2A, CAPN13, CD1D, CDH18, CDH24, CFAP46, CFAP74, CFAP90, CLIC5, CNRIP1, COL16A1, COL3A1, CORO2B, CPXM1, CRABP2, CRHR1, CSF3, CST3, CYP4F11, CYP4F12, DAB2, DHRS2, DOC2B, DPEP1, EBF1, EGR4, EMP1, ENPP6, ERMAP, EVA1B, FCGR2A, FCRLB, FMNL3, FST, FXYD6, GBP4, GFRA2, GNG11, GP2, GPHA2, GRIK5, HOXD12, HRCT1, IFI27L2, IGF2, IGFBP6, IGSF1, INHBA, INHBE, JADE2, JPH2, KCNE3, LAG3, LAMA4, LAPTM5, LHX2, LRMDA, LRRC36, LRRC4B, LSP1, MDGA1, MLIP, MYH6, NFASC, NGFR, NID1, NPFFR2, NPTX1, NRXN2, NXPH4, OLFML2B, OLFML3, ONECUT3, OTOG, P2RX1, PAMR1, PAQR7, PAX2, PKP1, PLD5, PLEKHA4, PLXNA4, PMEL, PPP1R18, PRKCB, PRL, PROX1, PRRT2, PRRX1, PRTFDC1, PTMS, PTPRN2, RAB3B, RASGRF1, RIPOR3, RYR2, S100A16, SACK1F, SCN7A, SELENBP1, SEMA5A, SEMA5B, SEPTIN4, SLC17A7, SLC1A6, SLC38A5, SLC4A9, SLC6A19, SLC8A2, SPARC, SPN, SRL, SSX3, STRA6, STUM, SULT1A1, SYTL2, TBX18, TMEM145, TMEM151B, TMEM165, TMEM239, TMEM52, TNFSF9, TNNI2, TNS2, TTC9B, UBASH3B, UNC13D, UPK1B, VSTM2B, VSTM2L, WNT6, ZNF467

Column: mmc2.xlsx-Sheet1-Unnamed_9
Caption: (Figures S5B and S5C). There were 191 differentially expressed genes observed in the dCas9-VPR-sgF2-362 (**Table S1**)  Table S1. Differentially expressed genes in dCas9-VPR+sgF2-362 samples
Genes (150): ABCG5, ABI3, ADAMTS4, ADGRG6, AK1, ALOX15, APOH, ASL, ATP1A2, ATP2B2, AURKC, BCAN, BOLA2B, C1QTNF4, C20orf141, C3, CA12, CABP7, CACNB3, CAMK2A, CAPN13, CD1D, CDH18, CDH24, CFAP46, CFAP74, CFAP90, CLIC5, CNRIP1, COL16A1, COL3A1, CORO2B, CPXM1, CRABP2, CRHR1, CSF3, CST3, CYP4F11, CYP4F12, DAB2, DHRS2, DOC2B, DPEP1, EBF1, EGR4, EMP1, ENPP6, ERMAP, EVA1B, FCGR2A, FCRLB, FMNL3, FST, FXYD6, GBP4, GFRA2, GNG11, GP2, GPHA2, GRIK5, HOXD12, HRCT1, IFI27L2, IGF2, IGFBP6, IGSF1, INHBA, INHBE, JADE2, JPH2, KCNE3, LAG3, LAMA4, LAPTM5, LHX2, LRMDA, LRRC36, LRRC4B, LSP1, MDGA1, MLIP, MYH6, NFASC, NGFR, NID1, NPFFR2, NRXN2, NXPH4, OLFML2B, OLFML3, OTOG, P2RX1, PAMR1, PAQR7, PAX2, PKP1, PLD5, PLEKHA4, PLXNA4, PMEL, PPP1R18, PRKCB, PRL, PROX1, PRRT2, PRRX1, PRTFDC1, PTMS, PTPRN2, RAB3B, RASGRF1, RIPOR3, RYR2, S100A16, SACK1F, SCN7A, SELENBP1, SEMA5A, SEMA5B, SLC17A7, SLC1A6, SLC38A5, SLC4A9, SLC6A19, SLC8A2, SPARC, SPN, SRL, SSX3, STRA6, STUM, SULT1A1, SYTL2, TBX18, TMEM145, TMEM151B, TMEM165, TMEM239, TMEM52, TNFSF9, TNNI2, TNS2, TTC9B, UBASH3B, UNC13D, UPK1B, VSTM2B, VSTM2L, WNT6, ZNF467

Column: mmc4.xlsx-Sheet1-Table_S3_Unique_differentially_expressed_genes_in_the_dCas9-VPR_sgF2-362_samples; mmc4.xlsx-Sheet1-Unnamed_9
Caption: to the dCas9-VPR+sgF2-362-treated samples, and 40 genes unique to the ZFP-362-VPR-treated samples (Figure 5B; **Tables S3**)  Table S3. Unique differentially expressed genes in the dCas9-VPR+sgF2-362 samples
Genes (10): BOLA2B, JADE2, KCNE3, MDGA1, MLIP, NPFFR2, STUM, TMEM145, TMEM165, VSTM2L

Column: mmc5.xlsx-Sheet1-Table_S4_Unique_differentially_expressed_genes_in_the_ZFP-362-VPR_samples
Caption: samples, and 40 genes unique to the ZFP-362-VPR-treated samples (Figure 5B; Tables S3 and **S4**)  Table S4. Unique differentially expressed genes in the ZFP-362-VPR samples
Genes (31): ADGRG3, ANKRD34C, APOBEC3A, CACNA1I, CCDC141, CDH11, CDH22, CLDN7, CLEC4F, CTNNA2, GFI1B, IGFN1, IL2RB, INSRR, LGALS4, LTBR, MUC19, MYH7, NOS3, PRSS22, PRSS35, RASSF6, RIPOR2, RNASE10, SCARF1, SCUBE1, STMN2, TBATA, TMEM35A, TNNT3, TRANK1

Column: mmc5.xlsx-Sheet1-Unnamed_9
Caption: samples, and 40 genes unique to the ZFP-362-VPR-treated samples (Figure 5B; Tables S3 and **S4**)  Table S4. Unique differentially expressed genes in the ZFP-362-VPR samples
Genes (30): ADGRG3, ANKRD34C, APOBEC3A, CACNA1I, CCDC141, CDH11, CDH22, CLDN7, CLEC4F, CTNNA2, GFI1B, IGFN1, IL2RB, INSRR, LGALS4, MUC19, MYH7, NOS3, PRSS22, PRSS35, RASSF6, RIPOR2, RNASE10, SCARF1, SCUBE1, STMN2, TBATA, TMEM35A, TNNT3, TRANK1

Column: mmc3.xlsx-Sheet1-Table_S2_Differentially_expressed_genes_in_ZFP-VPR-362_samples
Caption: genes observed in the dCas9-VPR-sgF2-362 (Table S1) and 219 observed in the ZFP-362-VPR-treated samples (**Table S2**)  Table S2. Differentially expressed genes in ZFP-VPR-362 samples
Genes (174): ABCG5, ABI3, ADAMTS4, ADGRG3, ADGRG6, AK1, ALOX15, ANKRD34C, APOBEC3A, APOH, ASL, ATP1A2, ATP2B2, AURKC, BCAN, C1QTNF4, C20orf141, C3, CA12, CABP7, CACNA1I, CACNB3, CAMK2A, CAPN13, CCDC141, CD1D, CDH11, CDH18, CDH22, CDH24, CFAP46, CFAP74, CFAP90, CLDN7, CLEC4F, CLIC5, CNRIP1, COL16A1, COL3A1, CORO2B, CPXM1, CRABP2, CRHR1, CSF3, CST3, CTNNA2, CYP4F11, CYP4F12, DAB2, DHRS2, DOC2B, DPEP1, EBF1, EGR4, EMP1, ENPP6, ERMAP, EVA1B, FCGR2A, FCRLB, FMNL3, FST, FXYD6, GBP4, GFI1B, GFRA2, GNG11, GP2, GPHA2, GRIK5, HOXD12, HRCT1, IFI27L2, IGF2, IGFBP6, IGFN1, IGSF1, IL2RB, INHBA, INHBE, INSRR, JPH2, LAG3, LAMA4, LAPTM5, LGALS4, LHX2, LRMDA, LRRC36, LRRC4B, LSP1, LTBR, MUC19, MYH6, MYH7, NFASC, NGFR, NID1, NOS3, NPTX1, NRXN2, NXPH4, OLFML2B, OLFML3, ONECUT3, OTOG, P2RX1, PAMR1, PAQR7, PAX2, PKP1, PLD5, PLEKHA4, PLXNA4, PMEL, PPP1R18, PRKCB, PRL, PROX1, PRRT2, PRRX1, PRSS22, PRSS35, PRTFDC1, PTMS, PTPRN2, RAB3B, RASGRF1, RASSF6, RIPOR2, RIPOR3, RNASE10, RYR2, S100A16, SACK1F, SCARF1, SCN7A, SCUBE1, SELENBP1, SEMA5A, SEMA5B, SEPTIN4, SLC17A7, SLC1A6, SLC38A5, SLC4A9, SLC6A19, SLC8A2, SPARC, SPN, SRL, SSX3, STMN2, STRA6, SULT1A1, SYTL2, TBATA, TBX18, TMEM151B, TMEM239, TMEM35A, TMEM52, TNFSF9, TNNI2, TNNT3, TNS2, TRANK1, TTC9B, UBASH3B, UNC13D, UPK1B, VSTM2B, WNT6, ZNF467

Column: mmc3.xlsx-Sheet1-Unnamed_9
Caption: genes observed in the dCas9-VPR-sgF2-362 (Table S1) and 219 observed in the ZFP-362-VPR-treated samples (**Table S2**)  Table S2. Differentially expressed genes in ZFP-VPR-362 samples
Genes (170): ABCG5, ABI3, ADAMTS4, ADGRG3, ADGRG6, AK1, ALOX15, ANKRD34C, APOBEC3A, APOH, ASL, ATP1A2, ATP2B2, AURKC, BCAN, C1QTNF4, C20orf141, C3, CA12, CABP7, CACNA1I, CACNB3, CAMK2A, CAPN13, CCDC141, CD1D, CDH11, CDH18, CDH22, CDH24, CFAP46, CFAP74, CFAP90, CLDN7, CLEC4F, CLIC5, CNRIP1, COL16A1, COL3A1, CORO2B, CPXM1, CRABP2, CRHR1, CSF3, CST3, CTNNA2, CYP4F11, CYP4F12, DAB2, DHRS2, DOC2B, DPEP1, EBF1, EGR4, EMP1, ENPP6, ERMAP, EVA1B, FCGR2A, FCRLB, FMNL3, FST, FXYD6, GBP4, GFI1B, GFRA2, GNG11, GP2, GPHA2, GRIK5, HOXD12, HRCT1, IFI27L2, IGF2, IGFBP6, IGFN1, IGSF1, IL2RB, INHBA, INHBE, INSRR, JPH2, LAG3, LAMA4, LAPTM5, LGALS4, LHX2, LRMDA, LRRC36, LRRC4B, LSP1, MUC19, MYH6, MYH7, NFASC, NGFR, NID1, NOS3, NRXN2, NXPH4, OLFML2B, OLFML3, OTOG, P2RX1, PAMR1, PAQR7, PAX2, PKP1, PLD5, PLEKHA4, PLXNA4, PMEL, PPP1R18, PRKCB, PRL, PROX1, PRRT2, PRRX1, PRSS22, PRSS35, PRTFDC1, PTMS, PTPRN2, RAB3B, RASGRF1, RASSF6, RIPOR2, RIPOR3, RNASE10, RYR2, S100A16, SACK1F, SCARF1, SCN7A, SCUBE1, SELENBP1, SEMA5A, SEMA5B, SLC17A7, SLC1A6, SLC38A5, SLC4A9, SLC6A19, SLC8A2, SPARC, SPN, SRL, SSX3, STMN2, STRA6, SULT1A1, SYTL2, TBATA, TBX18, TMEM151B, TMEM239, TMEM35A, TMEM52, TNFSF9, TNNI2, TNNT3, TNS2, TRANK1, TTC9B, UBASH3B, UNC13D, UPK1B, VSTM2B, WNT6, ZNF467
